Paper: PMC12010220
Source: Rummagene, which extracts columns of genes from supplementary tables. Genes are given as human symbols even where the study used another organism, and not in the table's order.

Column: jast-67-2-410.nxml-Table_1-Primer
Genes (7): GAPDH, MSTN, MYF5, MYOD1, MYOG, PAX3, PAX7
